Paper: PMC11670117
Gene lists read by software from the paper's tables and supplementary files (Rummagene). Names were converted to human gene symbols, whatever the organism studied; row order is not kept.

Column: pnas.2419079121.sd03.xlsx-SNX17-Gene
Genes (54): ABCC9, ACVR1, ACVR2A, ADCY9, APLP1, APP, ATP11A, ATP11C, ATP1A1, BTN2A1, CACNA1B, CACNA1H, DYSF, EGFR, EPHB2, IGF1R, ITGB1, KCNQ2, KIDINS220, LDLR, LNPEP, LRP1, LRP12, LRP1B, LRP3, LRP8, LRRC8A, MFAP3L, NECTIN1, NPR2, NRP1, NRP2, NTRK2, NTRK3, P2RX3, PARM1, PCDH15, PCDHGC3, PLPP3, PLXNA1, PLXNA2, PLXNA4, PTPRA, PTPRD, PTPRO, RET, SEZ6L2, SLC1A1, SLC39A6, SLC6A15, SLITRK1, TSPAN13, UNC5C, XPR1

Column: pnas.2419079121.sd03.xlsx-SNX27-Gene
Genes (71): ABCC9, ACVR1, ACVR2A, ACVR2B, ADCY9, APLP1, APP, ATP11A, ATP11C, ATP1A1, ATP1A3, ATP2B1, BTN2A1, CACNA1B, CACNA1H, CD81, DYSF, EGFR, EPHB2, FLVCR1, FZD1, IGF1R, ITGB1, KCNJ12, KCNJ6, KCNQ2, KIDINS220, LDLR, LNPEP, LRP1, LRP12, LRP1B, LRP3, LRP8, LRRC8A, MFAP3L, NCAM1, NCAM2, NECTIN1, NGFR, NLGN2, NPR2, NRP1, NRP2, NTRK2, NTRK3, P2RX3, PARM1, PCDH15, PLPP3, PLXNA1, PLXNA2, PLXNA4, PODXL2, PTPRA, PTPRD, PTPRO, RET, SDK1, SEZ6L2, SLC1A1, SLC39A6, SLC4A7, SLC6A15, SLITRK1, TMEM200A, TSPAN13, TSPAN31, UNC5C, VANGL2, XPR1
